Paper: PMC7909652
Source: Rummagene, which extracts columns of genes from supplementary tables. Genes are given as human symbols even where the study used another organism, and not in the table's order.

Column: pone.0247090.s001.xlsx-Sheet1-Supplementary_Table_S1_Detail_of_gene_list_in_FoundationOne_CDx
Caption: Japan (Permission number: 4199, 3925), whereas FoundationOne® CDx and NCC Oncopanel were clinically available. **S1**  Details of all gene lists in FoundationOne®CDx.(XLSX)  Click here for additional data file
Genes (31): ABL1, ARAF, AXL, BRCA1, CASP8, CD79A, CDKN2A, CSF3R, DDR2, ERBB2, FANCC, FGF3, FLT3, GNAQ, ID3, JAK1, KIT, MAP2K4, MERTK, MST1R, NF2, NTRK1, PBRM1, PIK3R1, PRKCI, RAD51C, RICTOR, SGK1, SPEN, TET2, VEGFA

Column: pone.0247090.s001.xlsx-Sheet1-Unnamed_2
Genes (31): ACVR1B, ARFRP1, BAP1, BRCA2, CBFB, CD79B, CDKN2B, CTCF, DIS3, ERBB3, FANCG, FGF4, FOXL2, GNAS, IDH1, JAK2, KLHL6, MAP3K1, MET, MTAP, NFE2L2, NTRK2, PDCD1, PIM1, PTCH1, RAD51D, RNF43, SMAD2, SPOP, TGFBR2, VHL

Column: pone.0247090.s001.xlsx-Sheet1-Unnamed_3
Genes (30): AKT1, ARID1A, BARD1, BRD4, CBL, CDC73, CDKN2C, CTNNA1, DNMT3A, ERBB4, FANCL, FGF6, FUBP1, GRM3, IDH2, JAK3, KMT2A, MAP3K13, MITF, MTOR, NFKBIA, NSD2, NTRK3, PMS2, PTEN, RAD52, ROS1, SMAD4, SRC, TIPARP

Column: pone.0247090.s001.xlsx-Sheet1-Unnamed_4
Genes (29): AKT2, ASXL1, BCL2, BRIP1, CCND1, CDH1, CEBPA, CTNNB1, DOT1L, ERCC4, FAS, FGFR1, GABRA6, GSK3B, IGF1R, JUN, MAPK1, MKNK1, MUTYH, NKX2-1, NSD3, P2RY8, PDGFRA, POLD1, PTPN11, RAD54L, RPTOR, STAG2, TNFAIP3

Column: pone.0247090.s001.xlsx-Sheet1-Unnamed_5
Genes (30): AKT3, ATM, BCL2L1, BTG1, CCND2, CDK12, CHEK1, CUL3, EED, ERG, FBXW7, FGFR2, GATA3, H3-3A, IKBKE, KDM5A, KRAS, MCL1, MLH1, MYC, NOTCH1, PALB2, PDGFRB, POLE, PTPRO, RAF1, SDHA, STAT3, TNFRSF14, WT1

Column: pone.0247090.s001.xlsx-Sheet1-Unnamed_6
Genes (31): ALK, ATR, BCL2L2, BTG2, CCND3, CDK4, CHEK2, CUL4A, EGFR, ERRFI1, FGF10, FGFR3, GATA4, HDAC1, IKZF1, KDM5C, LTK, MDM2, MPL, MYCL, NOTCH2, PDK1, PPARG, PRKN, QKI, RARA, SDHB, SMO, STK11, TP53, XPO1

Column: pone.0247090.s001.xlsx-Sheet1-Unnamed_7
Genes (31): ALOX12B, ATRX, BCL6, BTK, CCNE1, CDK6, CIC, CXCR4, EP300, ESR1, FGF12, FGFR4, GATA6, HGF, INPP4B, KDM6A, LYN, MDM4, MRE11, MYCN, NOTCH3, PARP1, PIK3C2B, PPP2R1A, RAC1, RB1, SDHC, SNCAIP, SUFU, TSC1, XRCC2

Column: pone.0247090.s001.xlsx-Sheet1-Unnamed_8
Genes (31): AMER1, AURKA, BCOR, CD22, CDK8, CREBBP, CYP17A1, EMSY, EPHA3, EZH2, FGF14, FH, GID4, HNF1A, IRF2, KDR, MAF, MED12, MSH2, MYD88, NPM1, PARP2, PIK3C2G, PPP2R2A, RAD21, RBM10, SDHD, SOCS1, SYK, TSC2, ZNF217

Column: pone.0247090.s001.xlsx-Sheet1-Unnamed_9
Genes (31): APC, AURKB, BCORL1, CALR, CD274, CDKN1A, CRKL, DAXX, EPHB1, FGF19, FLCN, GNA11, HRAS, IRF4, KEAP1, MAP2K1, MEF2B, MSH3, NBN, NRAS, PARP3, PIK3CA, PRDM1, RAD51, REL, SETD2, SOX2, TBX3, TENT5C, TYRO3, ZNF703

Column: pone.0247090.s001.xlsx-Sheet1-Unnamed_10
Genes (30): AR, AXIN1, BRAF, CARD11, CD70, CDKN1B, CSF1R, DDR1, EPHB4, FANCA, FGF23, FLT1, GNA13, HSD3B1, IRS2, KEL, MAP2K2, MEN1, MSH6, NF1, NT5C2, PAX5, PIK3CB, PRKAR1A, RAD51B, RET, SF3B1, SOX9, TEK, U2AF1

Column: pone.0247090.s001.xlsx-Sheet1-Unnamed_11
Genes (31): ALK, BCL2, BCR, BRAF, BRCA1, BRCA2, CD74, EGFR, ETV4, ETV5, ETV6, EWSR1, EZR, FGFR1, FGFR2, FGFR3, KIT, KMT2A, MSH2, MYB, MYC, NOTCH2, NTRK1, NTRK2, NUTM1, PDGFRA, RAF1, RARA, RET, ROS1, RSPO2

Column: pone.0247090.s006.xlsx-Supplemental_table_S5-Unnamed_4
Caption: ION Ampliseq™ hotspot panel v2 were 1513, 925, 1719, and 10318, respectively (S5 and **S6**)  A list of all pathogenic genes in 36 patients.(XLSX)  Click here for additional data file
Genes (36): APC, BCL2L2, BRCA2, CCND1, CDH1, CDK6, CDKN2A, CDKN2B, CTNNB1, EGFR, EPHB4, ERBB2, FGF19, FGF3, FGF4, GNAQ, GNAS, HGF, KDR, KEL, KRAS, MET, MSH2, MSH3, MUTYH, MYC, MYCL, NPM1, PDGFRA, PIK3CA, PTCH1, RB1, SMAD4, STK11, TP53, TSC2

Column: pone.0247090.s003.xlsx-Sheet1-Supplementary_Table_S3_Detail_of_gene_list_in_ION_Ampliseq_Cancer_Hotspot_Panel_v2
Caption: Details of all gene lists in ION Ampliseq™ Cancer Hotspot Panel v2.(XLSX)  Click here for additional data file
Genes (5): ABL1, EGFR, GNAQ, KRAS, PTPN11

Column: pone.0247090.s003.xlsx-Sheet1-Unnamed_2
Caption: Details of all gene lists in ION Ampliseq™ Cancer Hotspot Panel v2.(XLSX)  Click here for additional data file
Genes (5): AKT1, ERBB2, GNAS, MET, RB1

Column: pone.0247090.s003.xlsx-Sheet1-Unnamed_3
Caption: Details of all gene lists in ION Ampliseq™ Cancer Hotspot Panel v2.(XLSX)  Click here for additional data file
Genes (5): ALK, ERBB4, HNF1A, MLH1, RET

Column: pone.0247090.s003.xlsx-Sheet1-Unnamed_4
Caption: Details of all gene lists in ION Ampliseq™ Cancer Hotspot Panel v2.(XLSX)  Click here for additional data file
Genes (5): APC, EZH2, HRAS, MPL, SMAD4

Column: pone.0247090.s003.xlsx-Sheet1-Unnamed_5
Caption: Details of all gene lists in ION Ampliseq™ Cancer Hotspot Panel v2.(XLSX)  Click here for additional data file
Genes (5): ATM, FBXW7, IDH1, NOTCH1, SMARCB1

Column: pone.0247090.s003.xlsx-Sheet1-Unnamed_6
Caption: Details of all gene lists in ION Ampliseq™ Cancer Hotspot Panel v2.(XLSX)  Click here for additional data file
Genes (5): BRAF, FGFR1, IDH2, NPM1, SMO

Column: pone.0247090.s003.xlsx-Sheet1-Unnamed_7
Caption: Details of all gene lists in ION Ampliseq™ Cancer Hotspot Panel v2.(XLSX)  Click here for additional data file
Genes (5): CDH1, FGFR2, JAK2, NRAS, SRC

Column: pone.0247090.s003.xlsx-Sheet1-Unnamed_8
Caption: Details of all gene lists in ION Ampliseq™ Cancer Hotspot Panel v2.(XLSX)  Click here for additional data file
Genes (5): CDKN2A, FGFR3, JAK3, PDGFRA, STK11

Column: pone.0247090.s003.xlsx-Sheet1-Unnamed_9
Caption: Details of all gene lists in ION Ampliseq™ Cancer Hotspot Panel v2.(XLSX)  Click here for additional data file
Genes (5): CSF1R, FLT3, KDR, PIK3CA, TP53

Column: pone.0247090.s003.xlsx-Sheet1-Unnamed_10
Caption: Details of all gene lists in ION Ampliseq™ Cancer Hotspot Panel v2.(XLSX)  Click here for additional data file
Genes (5): CTNNB1, GNA11, KIT, PTEN, VHL

Column: pone.0247090.s004.xlsx-Sheet1-Supplement_Table_S4_Detail_of_gene_list_in_Oncomine_Targt_Test
Caption: Japan (Permission number: 4199, 3925), whereas FoundationOne® CDx and NCC Oncopanel were clinically available. S1–**S4**  Details of all gene lists in Oncomine™ Targt Test.(XLSX)  Click here for additional data file
Genes (6): ABL1, DDR2, FGFR2, IDH2, MAP2K1, PIK3CA

Column: pone.0247090.s004.xlsx-Sheet1-Unnamed_2
Genes (6): AKT1, EGFR, FGFR3, JAK1, MAP2K2, RAF1

Column: pone.0247090.s004.xlsx-Sheet1-Unnamed_3
Genes (6): AR, ERBB2, GNA11, JAK2, MET, RET

Column: pone.0247090.s004.xlsx-Sheet1-Unnamed_4
Genes (6): BRAF, ERBB3, GNAQ, JAK3, MTOR, ROS1

Column: pone.0247090.s004.xlsx-Sheet1-Unnamed_5
Genes (6): CDK4, ERBB4, HRAS, KIT, NRAS, SMO

Column: pone.0247090.s004.xlsx-Sheet1-Unnamed_6
Genes (5): CTNNB1, ESR1, IDH1, KRAS, PDGFRA

Column: pone.0247090.s004.xlsx-Sheet1-Unnamed_7
Genes (5): ALK, CDK4, FGFR1, KIT, PDGFRA

Column: pone.0247090.s004.xlsx-Sheet1-Unnamed_8
Genes (5): AR, EGFR, FGFR2, KRAS, PIK3CA

Column: pone.0247090.s004.xlsx-Sheet1-Unnamed_10
Genes (6): ABL1, ERBB2, ETV5, MET, PDGFRA, ROS1

Column: pone.0247090.s004.xlsx-Sheet1-Unnamed_12
Genes (5): ALK, ETV1, FGFR2, NTRK2, RAF1

Column: pone.0247090.s004.xlsx-Sheet1-Unnamed_13
Genes (5): BRAF, ETV4, FGFR3, NTRK3, RET

Column: pone.0247090.s002.xlsx-Sheet1-Supplementary_Table_S2_Detail_of_gene_list_in_OncoGuide_NCC_oncopanel
Caption: Details of all gene lists in OncoGuide™ NCC Oncopanel.(XLSX)  Click here for additional data file
Genes (12): ABL1, ATM, CD274, ENO1, FGFR3, IGF2, MAP2K2, MYC, NTRK1, POLD1, RET, STK11

Column: pone.0247090.s002.xlsx-Sheet1-Unnamed_2
Caption: Details of all gene lists in OncoGuide™ NCC Oncopanel.(XLSX)  Click here for additional data file
Genes (12): ACTN4, AXIN1, CDK4, EP300, FGFR4, IL7R, MAP2K4, MYCN, NTRK2, POLE, RHOA, TP53

Column: pone.0247090.s002.xlsx-Sheet1-Unnamed_3
Caption: Details of all gene lists in OncoGuide™ NCC Oncopanel.(XLSX)  Click here for additional data file
Genes (12): AKT1, AXL, CDKN2A, ERBB2, FLT3, JAK1, MAP3K1, NF1, NTRK3, PRKCI, ROS1, TSC1

Column: pone.0247090.s002.xlsx-Sheet1-Unnamed_4
Caption: Details of all gene lists in OncoGuide™ NCC Oncopanel.(XLSX)  Click here for additional data file
Genes (12): AKT2, BAP1, CHEK2, ERBB3, GNA11, JAK2, MAP3K4, NFE2L2, PALB2, PTCH1, SETBP1, VHL

Column: pone.0247090.s002.xlsx-Sheet1-Unnamed_5
Caption: Details of all gene lists in OncoGuide™ NCC Oncopanel.(XLSX)  Click here for additional data file
Genes (10): AKT3, BARD1, ERBB4, GNAQ, JAK3, MDM2, NOTCH1, PBRM1, PTEN, SETD2

Column: pone.0247090.s002.xlsx-Sheet1-Unnamed_6
Caption: Details of all gene lists in OncoGuide™ NCC Oncopanel.(XLSX)  Click here for additional data file
Genes (11): ALK, BCL2L11, CREBBP, ESR1, GNAS, KDM6A, MDM4, NOTCH2, PDGFRA, RAC1, SMAD4

Column: pone.0247090.s002.xlsx-Sheet1-Unnamed_7
Caption: Details of all gene lists in OncoGuide™ NCC Oncopanel.(XLSX)  Click here for additional data file
Genes (11): APC, BRAF, CTNNB1, EZH2, HRAS, KEAP1, MET, NOTCH3, PDGFRB, RAC2, SMARCA4

Column: pone.0247090.s002.xlsx-Sheet1-Unnamed_8
Caption: Details of all gene lists in OncoGuide™ NCC Oncopanel.(XLSX)  Click here for additional data file
Genes (11): ARAF, BRCA1, CUL3, FBXW7, IDH1, KIT, MLH1, NRAS, PIK3CA, RAD51C, SMARCB1

Column: pone.0247090.s002.xlsx-Sheet1-Unnamed_9
Caption: Details of all gene lists in OncoGuide™ NCC Oncopanel.(XLSX)  Click here for additional data file
Genes (11): ARID1A, BRCA2, DDR2, FGFR1, IDH2, KRAS, MSH2, NRG1, PIK3R1, RAF1, SMO

Column: pone.0247090.s002.xlsx-Sheet1-Unnamed_10
Caption: Details of all gene lists in OncoGuide™ NCC Oncopanel.(XLSX)  Click here for additional data file
Genes (11): ARID2, CCND1, EGFR, FGFR2, IGF1R, MAP2K1, MTOR, NT5C2, PIK3R2, RB1, STAT3

Column: pone.0247090.s002.xlsx-Sheet1-Unnamed_11
Caption: Details of all gene lists in OncoGuide™ NCC Oncopanel.(XLSX)  Click here for additional data file
Genes (12): AKT2, ALK, BRAF, ERBB4, FGFR2, FGFR3, NRG1, NTRK1, NTRK2, PDGFRA, RET, ROS1
